Paper: PMC8451442
Source: Rummagene, which extracts columns of genes from supplementary tables. Genes are given as human symbols even where the study used another organism, and not in the table's order.

Column: peerj-09-12147-s002.xls-479_DE-mRNAs__of_GSE29044-Unnamed_4
Caption: 479 DE-mRNAs of GSE29044  Click here for additional data file
Genes (340): ABCA6 ABCA8 ABCA9 ACACB ACKR1 ACTA2 ACTG2 ACVR1C ADAMDEC1 ADAMTS1 ADAMTS5 ADH1B ADH1C ADIPOQ ADRB2 AGTR1 AK5 AKAP12 AKAP19 AKR1C1 ALDH1A3 ALKAL2 ANGPTL1 ANK2 ANKRD29 ANLN ANPEP APCDD1 APOD ARHGAP20 ASPM ATAD2 ATP1A2 AURKA BBOX1 BIRC5 BMPR1B BOC BTNL9 BUB1 BUB1B C7 CACHD1 CAPN6 CAV1 CAV2 CAVIN2 CCL21 CCL28 CCN4 CCNA2 CCNB1 CCNB2 CCNE2 CD300LG CD36 CDC20 CDCA3 CDK1 CDKN3 CDO1 CEACAM5 CEACAM6 CENPF CEP55 CERS6 CFD CFH CHL1 CHRDL1 CIDEC CLDN11 CLDN8 CNN1 CNTNAP2 COL10A1 COL11A1 COL12A1 COL14A1 COL1A1 COL6A6 COL8A1 COMP CREB5 CRISPLD1 CRYAB CSN1S1 CSN2 CSRNP3 CST1 CTHRC1 CX3CL1 CXCL10 CXCL11 CXCL2 CXCL9 CYYR1 DCLK1 DEGS2 DLGAP5 DLK1 DMD DPT DST DTL EBF1 ECRG4 EDNRB EGFR EGR3 ELF5 EMCN EMP1 ENTREP1 EPHB1 EZH2 FABP4 FABP7 FAM107A FAM13C FAM3B FAP FGF1 FGF2 FGF7 FHL1 FMO2 FN1 FNDC1 FOLR1 FOSB FOXA1 FXYD1 G0S2 GABRP GALNT16 GGTA1 GHR GINS1 GJB2 GPAM GPC3 GPD1 GPM6B GPRC5A GRAMD2B GREM1 H1-2 HAS3 HBB HLF HMGB3 HMMR HOXA3 HOXA5 HSD17B6 ID4 IFI6 IGF1 IGFBP6 IGSF10 IL17RD IL33 INHBA IRX1 ISG15 ISM1 ITIH5 ITM2A JAM2 JPT1 KCNJ16 KCNK1 KCNMB1 KIF20A KIF2C KIF4A KIFC2 KIT KLF4 KLHL13 KLHL29 KRT14 KRT15 KRT5 LALBA LAMA3 LDB2 LEF1 LEP LIFR LMOD1 LOXL4 LPL LRRC15 LRRN4CL LTF LYVE1 MAMDC2 MAOA MEIS2 MELK MEOX2 MFAP4 MIA MICAL2 MKI67 MME MMP1 MMP11 MMP9 MMRN1 MOB3B MT1M MUC15 MYBPC1 MYH11 MYLK NAT1 NCALD NDRG2 NEK2 NFIB NR3C2 NTRK2 NUF2 NUSAP1 OAS2 OGN OLFM4 OSR1 OXTR PAK3 PALMD PAMR1 PBK PCLAF PCOLCE2 PDK4 PDLIM3 PEG3 PELI1 PENK PGM5 PI15 PID1 PIGR PLA2R1 PLAC9 PLIN1 PLIN4 PLPP4 PPP1R14A PPP1R1A PPP2R2C PRC1 PROM1 PROS1 PRR15 PTCHD1 PTGS2 PTN PTTG1 PTX3 RBMS3 RBP4 RBP7 RELN RERGL RGMA RHOJ RHOU ROPN1 ROPN1B RRM2 RSPO3 RUNX1T1 S100A10 S100A14 S100A7 S100B S100P SACK1D SAMD5 SCARA5 SCGB3A1 SCN4B SEMA3G SEMA6A SERPINB5 SFRP1 SH3BGRL2 SIX1 SLC25A27 SLC28A3 SLC44A4 SLC52A2 SLC6A14 SLPI SOBP SORBS1 SORBS2 SOSTDC1 SOX10 SOX11 SPP1 SPRY2 SQLE SRPX SULF1 SYNM SYNPO2 SYT13 TCEAL7 TDO2 TF TFPI TGFBR3 THRSP TIMP4 TK1 TMEM100 TMEM178A TMEM237 TMTC1 TOP2A TP63 TPX2 TRIM29 TRIP13 TSHZ2 TSPAN7 TTK TYMP UBE2C UBE2T UHRF1 WIF1 XDH ZBTB16

Column: peerj-09-12147-s003.xls-52_overlapping_mRNAs-Unnamed_2
Caption: 52 overlapping mRNAs  Click here for additional data file
Genes (52): ABCA6 ACACB ACVR1C BIRC5 BMPR1B BOC BUB1B CAPN6 CAV1 CCNA2 CDK1 CENPF CEP55 CERS6 CHL1 CREB5 CTHRC1 CXCL10 DMD EGFR EMCN EZH2 GPAM GPC3 HMGB3 HOXA5 KIF2C LIFR LRRC15 MAOA MMP9 MYLK NFIB NTRK2 OSR1 OXTR PCOLCE2 PDK4 PELI1 PRR15 PTX3 RRM2 SAMD5 SERPINB5 SOX11 SPRY2 SQLE SYNM TCEAL7 TGFBR3 TOP2A TP63

Column: peerj-09-12147-s006.xls-miRNA-top15_mRNA_network-mRNA
Caption: MiRNA-mRNA network  Click here for additional data file
Genes (15): BIRC5 BUB1B CAV1 CCNA2 CDK1 CENPF CEP55 DMD EGFR EZH2 KIF2C MMP9 RRM2 TGFBR3 TOP2A
